Gene lists read by software from the paper's tables and supplementary files (Rummagene). Names were converted to human gene symbols, whatever the organism studied; row order is not kept.

Genes (54): MCM5 MT-CO3 ENC1 MT-ND6 FTH1 FOXM1 HMOX1 HNRNPM GPI NEU1 PKMYT1 CTSA PFKFB4 CLPTM1L MT-CO1 MT-ND1 LIG4 B2M DYNC1H1 TNNT1 CLCN7 PFAS MT-CYB SREBF1 MT-ND4 GAPDH ALDOC TFRC WSB1 NCLN COX6A1 CTSZ MDK IFI6 MT-ATP6 EIF5A MCM7 VIM CCN2 SEC61A1 ENO2 CD320 PGK1 MT-ND2 BNIP3 HNRNPA2B1 TSPYL2 DHRS2 CEMIP2 GALNT6 DHCR24 TPT1 MT-CO2 SLC7A5
Column: CAS-115-2947-s001.pdf-13-ND5

Genes (51): WDR62 LAPTM4B VGF SIK2 PLPP2 BNIP3L AP5Z1 EWSR1 PSMB6 MCL1 LAMP1 FOXJ2 TAP2 SPNS1 P4HA1 CTNS ATG4C LANCL1 PGPEP1 PTBP1 ALDH7A1 PEPD RPS6 ITGB5 CLN6 ATP6V0C SELENON SLC38A10 FASTK MT-ND4L EMC10 PPP1R10 BCAP31 TELO2 SIN3A TAF1C TK1 TMSB4X TOMM40 POLD1 FUS CTSD FGF11 RNF208 RAB4A PEG10 MAP2 CBX5 IVNS1ABP DYNC2I2 SLC3A2
Column: CAS-115-2947-s001.pdf-14-TMEM132

Genes (54): CFL1 HNRNPL SCARB1 TRIM45 PCBD1 GPAT2 TTC3 ARMC6 PDK1 CCDC124 ZBTB41 CD63 MAP3K7 CPT1A FAM162A MCM10 HSPBP1 POU2F1 TMEM147 POC1B TTYH3 PDK3 RNF26 LHFPL6 C1orf159 GCC1 EIF4A2 KDM5B LRIF1 SLC1A5 E2F1 TMEM259 HNRNPAB BIRC5 GTF3C6 RLIM SPCS2 DARS1 CD9 RIBC2 RPL3 PSMB9 EAF1 NAGPA TBC1D32 TMEM208 FGFR1 PTGR2 MYBL2 KIF22 CDIPT UPP1 MCM2 ERP29
Column: CAS-115-2947-s001.pdf-15-CTSV

Genes (54): PTTG1IP RPL4 AKAP12 HIPK1 NREP PCSK1N SLC1A4 ID4 AMDHD2 MFGE8 FUCA2 RPS3A SNAPC4 SURF4 PNPLA6 MEOX2 GFPT1 EIF4B DGCR2 RPL15 PPIB LRPAP1 ZGPAT RRM2 ILF3 CENPX COLGALT1 RAD50 EIF3E SYT5 SLC43A2 XXYLT1 PPA2 MTX3 TEX261 CDK4 PSMA7 MCM4 WDR26 AKAP11 EIF1B DTYMK NUFIP2 NAPA UBR4 ARMCX3 TMEM109 FOSB TAP1 BRAP IRF1 BRWD3 CAPN15 TRIM17
Column: CAS-115-2947-s001.pdf-16-CTSB

Genes (54): CDH2 ATAD3B GYS1 LITAF LETM1 BCORL1 MRPL11 ATP6V0D1 EPDR1 COG6 CHST14 PIGU SYNGR2 BBS4 RCC1 PEBP1 TNNI3 CBS ALG3 CHTF18 BIRC6 NEFH CANT1 NME3 HLA-C DBN1 TEDC1 MT2A PIK3C2A LRP3 LONRF2 ZWINT DALRD3 DTX3L DYNC2LI1 OSBP MT1X PURB EFEMP2 SPINT2 HM13 LRP1 RPN2 BSG URM1 PSMC3 SLC39A7 SMARCA1 GTSE1 CD59 MDN1 APP COXFA4L2 PLOD3
Column: CAS-115-2947-s001.pdf-17-AAMP

Genes (55): UXS1 TMX2 RO60 HK2 ZMYM3 PVR CIP2A PPT1 SLC7A1 DDX54 TRIM46 CENPT CAMSAP2 PTPN12 CTSL RAB11B KDM3A PLOD1 FAM117B GTF2A1 SLC6A9 PJA2 STXBP5 SLC27A4 QKI SNRPB MT-ATP8 BIRC3 SDF4 MAMDC4 PIH1D1 FGFR4 PURA CLEC2L B4GALT3 DHCR7 STX12 CST3 DDOST PLEKHJ1 ACTC1 CD81 CYBC1 TJAP1 SHMT2 UACA NEBL COPE KIF18B CHAF1A SRSF9 ITPR1 SLC29A2 TTC17 KHSRP
Column: CAS-115-2947-s001.pdf-18-CLPTM1

Genes (54): H2AX FBXO11 SEM1 RAB3D FADS2 BCAM SLC25A12 SLC35H1 NHP2 GNA13 RBPJ UFL1 PLXNA1 TRABD ATP13A1 PLEKHG1 C1QL4 PLK1 SLC4A2 HRAS U2AF2 UNC13B SLC52A2 LPP ZNF260 TM9SF1 RRAS ZC3HAV1 NUP42 USP28 KCTD15 PGLYRP2 TMBIM6 CCT7 CCDC8 IGIP SCAMP2 TIMELESS STK39 SQSTM1 YPEL3 PRMT1 HSPA1A EIF3L PRPH E2F5 MKI67 AHCYL2 ATP2A2 PTBP3 AK3 DDX50 CDH24 SNRNP70
Column: CAS-115-2947-s001.pdf-19-NUP210

Genes (53): TMEM201 NUDT14 DCUN1D1 ARMCX2 SPTY2D1 CRKL MOB1B PNMA5 FBXL6 CNPPD1 PRELID1 MEX3B MCOLN1 S100A11 UBL3 COMT IFITM3 LSR ZNF286A MBD3 RAB30 LMLN STMN2 TFAP4 FKRP TACC3 PSAP TMEM50A KDELR1 RPS26 PHB1 MAZ MRPS27 ZBTB33 CDK10 CDT1 CFAP36 H1-2 MEX3C RANBP1 FRA10AC1 SCRIB KCNJ2 SEC11C MAT1A KRT8 NIPBL CBL ZKSCAN5 MIB1 BTNL9 ZNF516 IBTK
Column: CAS-115-2947-s001.pdf-20-TPD52

Genes (54): KAT6A KLHL14 UBXN11 MT1E PTGES2 BCKDK GARIN5A RIMKLA MGAT1 INTS6 RCE1 OSBP2 GAS2L1 NUP58 RB1 C1orf35 RTTN SPRED1 ZDHHC8 N4BP2L2 AP2S1 TEAD1 ESPL1 QSOX1 CDKN2C RNF5 SLC16A3 TAB2 RRP1 SCAMP3 OLFM2 NAA30 UBN2 ARSI MLF1 GULP1 LDLR MRTFB MTFP1 CYC1 ATP1B3 RBMS2 AARS2 UHRF1 TDRD3 ARK2N NAMPT CDH3 RAB36 ABCB8 LSM7 SH2B1 SMG5 LRIG1
Column: CAS-115-2947-s001.pdf-21-MBTPS1

Genes (53): KLF10 GBA1 RBM19 RRP9 CDC20 FBLN1 ZNF514 RPL21 TNKS2 NECAB1 IGFBP2 ZRANB2 WDR81 MYO15B DGKD FEN1 P4HA2 SLC6A8 WDR41 GSTK1 MYL9 LLPH EME2 FAM8A1 NLRC5 MYDGF SDC1 ZNF770 RANGAP1 ATF6B PDCD10 PDZD4 CCDC6 RHEBL1 STRN3 NBPF15 TOB2 C2CD5 CA8 ZNF598 SIGMAR1 RMND5A RELB MITF KIF27 SALL2 TMF1 FBXL17 B3GALT6 SUPT3H HELZ CALD1 CEP57L1
Column: CAS-115-2947-s001.pdf-22-CSNK2A2

Genes (54): HYAL3 RNF111 ITGB8 ZNF639 ZNF569 FADS1 WDR6 RNMT SPATA20 TIPARP KLHL15 ZNF787 ARB2A RALGAPA1 PBX3 IER3 S100A1 SLC43A3 LIMS2 CCNB1 MPDU1 ZC3HAV1L MFSD6 PLCD1 YIF1A PIGG POU3F3 CCNG1 SHFL FURIN HNRNPR ZNF25 PLEKHA4 NAA38 UCP2 WAS EEF1A1 IMP4 JUNB ZNF570 ZNF860 ZNF629 APLP2 CLIP3 POC1A SNORC EME1 GSK3B MAN2C1 LPGAT1 ANTKMT HYAL2 YBX1 NELFCD
Column: CAS-115-2947-s001.pdf-23-TIMM13

Genes (54): ATP1A1 ABCC5 SPPL2B SMIM1 ST8SIA1 ZNF280C AURKB UBTF CYP2D7 KPNA4 RUFY2 UBE2W SETX ZNF692 SMARCB1 CD151 TMT1B GGH ZZZ3 CAMLG WWTR1 NTHL1 RXRB ZMYM4 ZEB1 GATD1 CFDP1 TUFM TMUB1 IL13RA1 SLC4A7 NOP56 SKIL GIGYF1 MOSMO SEMA4C USH1G POLR2L MAP2K6 TMED3 C21orf58 METTL9 H2AZ1 SUCLG2 LSG1 PLD3 PDCD4 ZBTB11 MRM3 SPECC1 ASXL2 PLA2G15 ZBED8L NDUFB3
Column: CAS-115-2947-s001.pdf-24-PPP2R5C

Genes (53): MYO18B FNTA DMXL2 AFDN KDM7A COMTD1 RAB5A ENTPD6 OGFRL1 EGLN1 PSMB3 LAMC3 HES7 SIGIRR GSK3A PHGDH OSBPL9 GBA2 INO80C USP11 YWHAZ GK5 RAP1A TENT4B TMEM250 NCOA3 CSF1 FKBP11 MTX1 LDHA CHTOP SLC35B2 RCOR1 TRIB1 TRIM4 STXBP1 PAK2 CBLN4 MCM3 AKR7A3 SLCO4A1 PLPP1 ADI1 BAG1 TXNRD1 SLC39A3 MRPL4 PPP4R3B ZNF24 DLG4 ERC1 SIRPA NFATC2IP
Column: CAS-115-2947-s001.pdf-25-ITFG2

Genes (50): RBL2 ZNF264 TNKS MARCHF6 HIVEP1 ARRDC4 UHMK1 BCKDHA SBF1 MINDY2 DNAJB11 USP24 IL17REL SRR NKRF POLA1 KYAT3 CCDC174 ZNF737 STARD4 TMED9 RAD51C NVL TMEM165 SLC20A2 ZNF148 PKN2 LENG8 RAN S100A4 STAU2 ORAI1 CBX4 KDM8 SLC4A3 PCMTD1 GSTA4 DOCK6 ATP5MC1 KIFC1 PDIA4 DDX11 ZNF277 SDE2 PALM ARHGAP5 COL14A1 SPOPL NR4A3 CRLF1
Column: CAS-115-2947-s001.pdf-26-TNFRSF12

Genes (53): NDUFS1 ABRAXAS1 CUL4B THOP1 DNASE2 SETD2 SH2D5 DGCR6 CCDC158 STOM DDX39A MTG1 NUCLEOLIN TSC22D2 RAB6A LBR GRINA PPP2R5A ARV1 RBM3 ALG1 BOP1 CHID1 PTPMT1 HIPK3 ZNFX1 ATP5F1B BCAS3 DMXL1 TP53I13 MAPK8IP2 MIPOL1 RCC2 FBXW5 NSMCE4A CRACR2B ZMYM2 ARL6IP1 SIKE1 ABCB10 ARL5B TAF15 MNMIP1 SYNJ1 NR1D2 LTA4H PPP1CA ATXN7L3B CLSPN TCAF1 TMEM222 CENPA MGAT4B
Column: CAS-115-2947-s001.pdf-27-DAD1

Genes (52): KRTCAP2 SEL1L GALNS KLF7 ACTR2 TAF7 MFAP5 NBDY GATAD1 LEMD2 IKBKE NYNRIN CHD7 NDUFA11 ATP6V0B ARHGEF7 GMPS RPRD1A LMNB2 ANKRD50 PLIN2 SMIM7 NQO1 DIRAS1 KLHL24 TRIB2 HLTF RIC1 TUT4 NEK7 POGLUT3 RHOT2 CLU ZNF251 DST GABPB1 TMEM263 NR3C1 REEP4 MYL12A DLGAP1 NDUFAB1 DCTN3 BBS2 FYTTD1 QTRT1 CUL3 CAMKK1 ATP6V1A PSMC2 SDCBP SLC29A1
Column: CAS-115-2947-s001.pdf-28-SLC39A1

Genes (53): LMF2 PLEC WLS TRMT1 TUBG1 MYORG ARVCF FKBP7 EPHB4 SH3PXD2B ATP6V0E1 ERO1A DCAF10 TEKTIP1 NMRK2 FANCG ANXA2 CALR RECQL4 RPF2 RAP2A TLR9 TNIP2 DNAJC4 CPNE3 DOCK10 SDF2L1 PICALM ENPEP PGAM5 SMAP2 RAB11FIP5 EIF3H IDH3B UGDH GLCCI1 DOHH FAM43A LMBRD1 AHCY APEX1 MRPL27 FGF13 NAT14 NIPSNAP3B PEX6 MYNN VPS4B COTL1 MAD2L2 ZFHX2 IGDCC4 ECE1
Column: CAS-115-2947-s001.pdf-29-MORF4L2

Genes (51): GAMT ATP1B1 FNDC3A DDX28 SEC23A PIK3R1 FAM9C UBXN7 FUNDC1 GPC1 CBLB PLBD2 CDK13 HUWE1 KIF24 SRSF11 SLC35F2 DERL3 CSRNP1 CLSTN1 CCDC117 EMP3 BIRC2 TCEA3 MEF2A ABHD13 MOB1A FBXO28 IMPACT CDKN3 PNKD GRN EMC4 OAF SOS1 LEO1 INVS ZCCHC10 KLHL5 OGFOD3 CXXC4 ATP5MC3 AKT2 CCNB2 CACTIN CARS2 GFUS SAT1 RABGAP1L EGLN3 STK25
Column: CAS-115-2947-s001.pdf-30-KCTD17

Genes (52): ARFGEF1 FASTKD4 CELSR1 CDC45 PRKCI THOC2 PTGDS NME1 LY6E PIK3CB ARSB KBTBD2 ZC3H7B SEC23B TMEM101 RAD9A SLC36A1 TUBA1B TMEM209 ZMAT3 CECR2 PLXNB2 TAPBP ATF4 PYGM TBCB NET1 TMEM181 LUC7L2 NCBP1 CAV1 THOC6 CLASRP NDST1 ZFC3H1 TPGS2 TMEM205 RPS6KB2 ACADSB SLC39A14 SMARCD1 ZNF37A S100A6 XRN1 IDI1 CCDC88A DHX38 SEC31A PBX2 ZNF680 RNF213 ANKS3
Column: CAS-115-2947-s001.pdf-31-NARF

Genes (50): NAGLU PIK3CA MYO9A TRIM48 RPL5 MZT1 ZNF77 ITPA TGIF2 AURKAIP1 SDC3 HAUS7 PAPOLG KLHL8 TCTA MTCH1 CLK2 KIAA0930 THY1 TMEM94 CDK19 MAN2A2 RBMS1 RPRD1B PIAS2 DNMT1 NRGN COX8A PRRT3 DOLK ZDHHC24 SNRPA PLEKHB1 CREG1 PROSER2 LGALS3BP KLHL7 SKAP2 BAX IFRD2 PER1 NAP1L4 EEF1G ZNF791 RPS15A HPDL KIF4A IRF2BP2 ZNF426 NUDT10
Column: CAS-115-2947-s001.pdf-32-IGBP1P4

Genes (53): ARID4A GET3 BUB1 GDI2 SPATS2 TMTC4 CYB561D2 FRS2 BRAT1 CCT3 VAMP4 OAS3 UBE2S FAM174C ATXN7L2 CSKMT PLXNB1 CCSER2 FBRSL1 CENPM PIGZ GPHRA LRBA PDF ABITRAM FAM13A UBAP1 OGDH TRAK2 CCL28 IRF9 SGPL1 ICAM1 ITGA6 POLR3GL SNRPD3 SERPINF1 R3HCC1L ABCD3 MAGEA4 HSF1 JPH4 NOC2L ALG10B DPP7 SPOUT1 HERPUD2 OLA1 SEC24A CYP1A1 LIX1L COL5A1 GOLM1
Column: CAS-115-2947-s001.pdf-33-ZC3H6

Genes (52): WDR77 TPP1 GADD45B ELAC2 MRPL41 SMO GPS1 NR1D1 RABL6 DUT PANK3 DCUN1D3 DAG1 GTF3C3 STK38L KLC4 ARHGDIA OS9 ZNF281 DUS3L KATNB1 ZDHHC16 WASHC4 DUSP11 TMEM230 FEM1B ZNF91 STXBP2 OSBPL8 TRIM56 CAMK2N2 TMEM115 NCR3LG1 TRMT10B ITPRID2 CLCF1 E2F8 GZF1 JMJD8 SAMTOR NUCB2 HSD17B4 PUM2 RHBDF2 ZNF510 SLC4A8 SMIM15 FOXRED2 FADD RPL34 DEPDC1B SLC2A6
Column: CAS-115-2947-s001.pdf-34-SLC35B1

Genes (51): DNAJB12 PFKFB3 INTS1 HNRNPA3 PTDSS1 AHCTF1 CDCA7 DMTN ATP6V0A1 TRAPPC14 CEP131 TBC1D20 DDX23 B4GALT1 ERH STIMATE RSF1 CAMTA1 EIF4G1 TIGD7 FOXRED1 FTO DYRK2 FANCA KLHDC3 ZFYVE1 SETDB2 DIXDC1 RNF31 MAP1B TMEM231 TEK RPN1 PIGW NSA2 MTNAP1 PTP4A1 PTS SPRY4 TIMM21 ZNF331 KDM1B SMAD2 PIGT SLC5A6 FREM2 TRMT61A TAOK1 RPP25 SH3GLB2 ART5
Column: CAS-115-2947-s001.pdf-35-GDPD1

Genes (49): ACAP3 TSEN34 RWDD1 BLOC1S6 TUBB4A RACGAP1 AGTRAP KRT18 IGHMBP2 METTL1 ICMT ELP1 ACOT13 SMG9 SMPD4 MAPK8IP3 NEK2 JTB MTOR ORC4 CTU2 ZNF805 SUV39H2 TIMM23 NOL7 EHD1 SEC22B KLHL9 ASH1L UBXN2B UPF2 ACSBG1 ZNF28 ZBTB25 SGSM3 TMED1 ANOS1 TMEM43 KBTBD3 WRN WDR31 EXOC5 MMP11 NAALAD2 ACTB HEXIM1 CARF MRPL24 ELOVL1
Column: CAS-115-2947-s001.pdf-36-TROAP

Genes (53): PRXL2A GIPC1 ETS1 TOPORS ZNF560 PAAF1 QSOX2 HCST AMFR NAP1L1 EZR THBS3 RPL14 EMG1 AIDA ANTXR1 GTSF1 ACP2 ZCCHC7 EIF4ENIF1 MRPL18 ATN1 SHISA4 WDR1 GBE1 PRKCE REXO1 ERGIC3 PDE8B PTTG1 RPL26 FGFR1OP2 DMPK EZH2 TSG101 PAQR4 TAGLN2 COMMD4 TECPR1 ZFAND5 TBC1D2B CIPC PSMC5 MIDEAS CLINT1 CDYL RAPGEF6 MYO1E RNF146 TMEM141 TRUB2 GALNT7 RBM18
Column: CAS-115-2947-s001.pdf-37-RIMS3

Genes (53): ASL MDM2 FAIM MFSD1 AARS1 OXR1 ZNF146 DUSP6 COG5 ZSCAN1 COPA GABBR2 RPL39 ZNF382 SHCBP1 ACTN4 LIN7A PPIP5K2 MEF2D GUSB KDM4C ZNF623 ATP6V0E2 ZNF276 OXA1L PRSS21 PDCL CLUH COPS9 CNOT6L CSTF2 RNF11 HNRNPC SNAPC1 GPR137 TEAD3 OIP5 PIGL FOLH1 BANF1 CXXC1 WNK1 ANLN CYB5R1 YPEL5 SPARC MCRS1 TMEM223 TJP3 DR1 UBL5 CAB39L FAM174B
Column: CAS-115-2947-s001.pdf-38-POTEKP

Genes (53): PCLAF HYCC2 ATF7 PIN1 EFCAB10 SLC7A6OS EBP SLC25A23 EIF3CL ZBTB10 CRELD2 ATP6V1C2 PCDH19 SCML2 PHYH RNF181 DCAF5 COL1A2 TP53I3 ITM2C TIMMDC1 EIF4G3 ERCC5 BTG3 RAB3A ZNF585A PLEKHA2 MLLT6 SLC5A3 ESCO2 RER1 TSPAN3 RAB29 HEXA DNAJC9 DPM2 ACSL3 PPP1R18 PLPPR2 TMED7 CPNE7 PARD3 EPOP RASSF8 METTL3 YME1L1 FPGT PRR12 STX16 RDH14 ARHGEF16 POLQ SLC20A1
Column: CAS-115-2947-s001.pdf-39-OTUB1

Genes (53): ENY2 AFF1 YY2 TSC22D1 VTA1 TMEM65 ZBTB39 NDUFA8 DIAPH1 GJB7 WDR88 MAFF PRKAB2 CLOCK MAP2K3 PPP4R3A ADAM9 MATN1 BDNF TIMP1 FAM111B TMEM25 SORD MLEC UBE2B UBE2G1 PROS1 ENO1 SCFD1 INTS8 SIRT7 YTHDF2 TNRC6A DLK2 CHGB UBR5 MYL6B IMPDH2 CAND2 PPP2R2A PTEN NPTX2 DZIP1 LCORL NLK RAB43 TYMP PCNT CCDC178 INTS5 ARHGEF25 ZDHHC20 PARP2
Column: CAS-115-2947-s001.pdf-40-RFX3

Genes (48): ZNF107 ILK RRBP1 USP33 NACA DDX6 RPL23 ZNF506 ATM PPIF TRPS1 SMPD1 NUF2 SLC9A3 EIF5 DNAJC18 ZSWIM3 PHF19 ZCCHC12 PDIA3 LOXL1 SYNGAP1 SPRY1 FOXD1 GPR180 TARBP1 MKLN1 G3BP2 FXR1 FASTKD5 HNRNPA1 TOR3A GLUD1 LGSN TGFBI HCFC1R1 VOPP1 GABARAP FBXL16 NUTF2 PRMT5 COPB2 NASP TSPAN10 CDC73 AP3M2 USP8 SLC10A7
Column: CAS-115-2947-s001.pdf-41-DAZAP1

Genes (50): LYSMD3 TRIM32 SMAD9 LARP7 ZDHHC17 MAPK8IP1 TCEA1 MRS2 SLC38A12 MAEA SMAP1 PDE4DIP OBSL1 TNNC1 NANP NKAPD1 BAZ2B GALK2 NOTCH1 CDC25B ZDHHC5 NRCAM METTL5 HMGB1 SLC16A12 MYL6 HOMEZ DDR2 ELAC1 GPCPD1 CEP112 RAB22A INTU HMGA1 CCP110 PSMD2 PXDN STK26 ATRAID ZNF549 LATS1 TMSB10 C8orf58 SLC38A1 EML4 LSAMP ENOSF1 KRR1 CNPY2 CLN3
Column: CAS-115-2947-s001.pdf-42-ATP6AP1

Genes (52): CYB5A ARID1A PA2G4 NKAP BARD1 PES1 ZNF12 SLC26A7 TES SLC33A1 CEP120 KCNC4 AKR1B1 PPP1R3B PDCD11 GTF2E1 CSNK2A1 TBL1XR1 MPLKIP ZNF440 PRR11 KIF20A TIPRL ZSCAN12 RCBTB2 BRWD1 MORC2 NCAPH2 XRCC1 RILP SSR4 GLMP NFAT5 EMC7 ZNF189 MRPS12 DPH2 NEIL3 ZFP69B RAB13 VAMP5 ZNF721 OSGIN1 PPP1R37 CA12 SLC41A2 NUP35 TWF2 TUT1 STMN3 NLRP1 PIP5K1A
Column: CAS-115-2947-s001.pdf-43-FDX2

Genes (51): AGFG1 DCAF12 DHFR VGLL4 PPP1R12C TTC27 DPYD RHBDD3 WDPCP SLC71A2 PPP1R15B ATF7IP CNTRL NDUFA9 CYTH3 LENG1 CAST SQLE NCDN FOXO3 ANKAR KIF1C LAMTOR4 ZNF704 METTL13 JAK3 NDUFB7 PHLPP2 TIMM9 TENT4A PCED1A H2AC25 CEBPG LYNX1 SELENOF ZSCAN21 EXOC4 HMGXB4 WDR54 RPL9 PPP3CA SASH1 IMPDH1 AGAP3 ATP2B1 EIF3B GPD2 ACBD3 HAX1 RPS4X TRIM14
Column: CAS-115-2947-s001.pdf-44-TGFB3

Genes (48): NEURL4 CTPS1 ZNHIT2 SEC61G UQCR10 LHFPL3 ZNF354C SLC27A3 AUNIP ARL6IP4 BRAF UCK2 HMMR THAP2 LRRN3 CNOT11 HSBP1 RTN4R SAMD4A MTFR1 KLHDC10 TADA2A HNRNPH1 CNPY4 RPL27A ACO2 COX6C ECSIT AKIRIN1 PI4KB COMMD5 VAMP1 PRR14L SKA3 HLA-A PPAT CREBRF WARS2 ODAD1 FIS1 ABTB1 NEURL1B NSUN5 PEF1 RASA2 PSMB7 PARP9 ADRA1B
Column: CAS-115-2947-s001.pdf-45-ACTR6

Genes (51): RASAL2 SF3A2 ZNF274 ALG12 PARP11 YY1AP1 RMDN1 ZNF597 SRCAP ATAD3A ZNF816 ADAM11 DNAJC24 ABCA5 HNRNPK ZC3H10 L2HGDH CHAC2 SCRN1 MBOAT7 CSTB TOM1L2 TAF1 IGBP1 AUP1 UBE3A ANKRD52 CHCHD3 BARX1 NDUFA13 RAB35 HMCN1 RTN4RL2 FARP1 PPP1R1A ACBD5 SUPT7L COL6A2 KCNC3 HTR7 DGCR8 SMURF1 SHOC2 MFAP1 GPR155 CSNK1G1 CNTROB EIF5A2 CCDC74B ANKRD13A WDR83
Column: CAS-115-2947-s001.pdf-46-KRAS

Genes (52): S100A10 SLC12A4 BIN3 DPY19L4 GRPEL2 ENSA SETD6 KPNA3 DDHD2 ISY1 YOD1 TPRA1 YBX2 NPTX1 CDCA3 ENOX2 TIGD5 ARNT KLHL22 MIGA2 CHRNA3 XRCC3 PRKAR2A EGR1 AGO3 CRCP PRMT7 RAB2A POLRMT ACAP2 E2F2 NIPSNAP1 NUP54 LZTR1 CADM2 LAMTOR3 AGRN FNBP1L EMP1 APOC1 TRIM28 KDM4B KANSL1L HMGB2 MGAT4C RBM5 N4BP1 AKT1S1 RB1CC1 TMEM44 TUBGCP3 TTC33
Column: CAS-115-2947-s001.pdf-47-AMPD2

Genes (50): ZNF846 ING2 PIM2 LXN PRP4K POLE2 PTPRO NPTN EIF6 SELENOM EIF2AK1 UCHL5 RPL29 HLA-B SRXN1 RSPO3 NBAS APPBP2 MED16 DYNC2H1 ZNF451 PTGER1 BMP1 KLF13 SNX16 GDI1 ZKSCAN8 GPRC5D CSNK1D ZDHHC11 PKD1 GAR1 NDC80 CCL2 NACC2 PSIP1 INHA FEM1C ABHD17A LRRC8B BICRA CCDC88B ZKSCAN1 CCT5 CELF6 MARK4 CAVIN1 KMT2B TLN2 GALC
Column: CAS-115-2947-s001.pdf-48-PHF21A

Genes (48): SLC12A9 TRIP13 ZNF200 P3H1 CASP8AP2 FLNC LAMTOR1 PRR36 TSLIG2 B4GALT2 STON1 PKN3 NUDT18 DDX19B SLC48A1 MBD5 LRWD1 PDS5B SCOC RBBP8 SIRAL1 TUBGCP6 SVBP KIAA0825 MYO1C SLC30A4 SLC25A24 PHIP ATP8B3 NFKBIB COL17A1 RBM7 PTGES ARSK NDUFB2 SERP1 SLC30A9 FAM153A ZNF346 NR2F2 DVL3 CLIC1 MT-ND3 TM6SF2 NDUFA2 VIRMA C1orf226 RPL7A
Column: CAS-115-2947-s001.pdf-49-PLA2G12A

Genes (49): C14orf119 ASRGL1 APPL1 TMEM59 SPC25 NOVA1 DNAJC21 PKNOX1 ZNF561 DCAF6 PPP1R12A LMBR1 RASIP1 ZP3 CD55 DHFR ZFP28 GTF2F2 CFAP53 AP5S1 PFN1 SELENOS BLM MBTD1 MYOM1 DBI MRTO4 PPM1B SLC44A1 MCUB ADAMTS1 RAB15 PUSL1 SPIRE1 SRSF1 OSBPL11 APBA2 CD72 EPHA10 LONP1 CYGB H3C4 CCDC82 MTF2 TMEM26 ZNF554 BTAF1 SRGAP2B NF1
Column: CAS-115-2947-s001.pdf-50-ZNF558

Genes (48): PPCS SHC1 TUBD1 MMP14 SURF1 ANKIB1 TMEM14C ZNF483 KCNG3 NSD3 SLC25A40 EEF1D SCEL TSPO POLDIP3 UCN KIAA0513 DDIT4L RALGPS2 PHF20L1 ASPM HSPA13 STEAP1 AURKA GOLGA1 EXTL2 COQ4 SMIM20 CHD9 GTF3C2 DMWD RNF19A RPL23A LTBP3 HEY1 NSD2 SAFB2 POLE VAPB NUDT16L1 ENGASE SLFNL1 PIK3C3 NOP16 ABCA3 SPAG9 BEND7 JUND
Column: CAS-115-2947-s001.pdf-51-THAP5

Genes (50): GLOD4 ZNF780B ATP5ME C19orf44 TLL2 SCUBE1 IL17RA FBXO22 SPAG16 LANCL2 ARHGAP39 ETHE1 PNMA6E BPNT1 ASMTL SERPINB8 MMP24 SHISA5 DPP8 ZCCHC3 TM9SF3 CLTA ADM TRAIP PRDX4 METAP1 CTBS KCNJ14 ZC3H12C SUOX NENF FTL APC HSPA1B SMIM10 ESD PHF14 SEC61B BRK1 THAP12 NDUFAF8 HOXC11 CLDN3 BEND6 NAV1 TXNL1 GGNBP2 RPL36 LATS2 NAB1
Column: CAS-115-2947-s001.pdf-52-CREG2

Genes (48): SLC66A1 MTREX UBE2R2 MRPS25 SAMM50 SNRPC TMED8 POLR1F LCAT UBE2C DNAJA3 COX4I1 TAF3 TRAM1L1 SAE1 TBC1D8 PTP4A3 BNC2 ARPC1B AP2M1 NCAPD2 SREBF2 SENP2 CNN3 SHF NMRK1 LMAN2 EHD2 TBX15 ZNF322 PSRC1 TENT2 PARPBP MXD3 LAMTOR5 EIF3G NOMO3 PSMA1 NEDD4L PSMC4 CHMP6 ST13 GCFC2 GSR GOLPH3 GOLIM4 EDC4 PDSS1
Column: CAS-115-2947-s001.pdf-53-POLK

Genes (49): NDUFS6 ITM2A DYNLT1 NOP58 H2AZ2 PPP1R21 CENPF PPIG GNB2 CEP290 DDAH1 PRKAB1 ZFAND6 SRPRB LYSMD1 APBA1 HMGCL ZNF284 RHOV MOSPD2 ZNF771 ZNF585B RIOK3 LDOC1 IRAK4 PIEZO1 YTHDF3 DACH1 KLF9 VCF1 CDKN2D EFNB3 MTHFD2L TLE4 PPM1J RNPC3 ZFP91 NPDC1 BOK MYH13 SUN2 CACNB3 HIP1 RPRD2 TRAPPC9 FAM221A SUZ12 DIPK1B NR1H3
Column: CAS-115-2947-s001.pdf-54-DHX34

Genes (47): PANX2 UTP3 ARCN1 SPR POMGNT1 BPGM DENND4C RSL1D1 GNG5 H2BC5 TEX264 DBT CHCHD10 GAGE13 COQ8A ADM2 DNAJC11 KHNYN THTPA EDEM3 EPHA8 PALM3 TNIP1 CEP55 ECT2 CDK14 GPALPP1 NAA40 TSPYL1 DECR2 PROSER1 ATP8A2 CWC22 THAP8 VASN IGSF3 STAG2 WASF3 KDM6B H2BC11 SNRPE PGRMC1 CDKL3 NOL12 VKORC1L1 GABARAP GSTM4
Column: CAS-115-2947-s001.pdf-55-RPL19

Genes (46): RBBP6 DSC2 UBE2V1 GOLGA6L7 SMC1B ZBBX PRSS27 ZNF302 PHF1 RHOA SMARCA5 CCNT1 BNIP2 LEPR NECTIN1 RHOXF2 FAM168A ELOVL2 MORN1 CAND1 DNAJC25 AGGF1 RNF145 NRG3 COL9A3 TRIQK FBXO38 SIGLEC10 SPACA9 TEAD2 KDELR3 CRABP2 RPS24 SLC17A5 FZD7 CHSY1 ZNF267 NOTCH3 AACS HDAC10 WASHC2A POLR3H TCEAL8 TBC1D12 OTUD1 LRRC36
Column: CAS-115-2947-s001.pdf-56-WIF1

Genes (50): TM9SF2 SLC50A1 SOCS4 TOR2A FBXO48 TRAK1 USP46 PPP1R13L LPCAT1 PDLIM5 NUDT1 ADGRG6 SESTD1 ICAM5 TOB1 PDE6B MMP23B ADAM22 QPRT DGKH RYK ING5 NPW CSNK1G3 SPRY2 SERTAD3 RFC5 EIF3M PTGR1 RPL6 GOLGA5 MOXD1 MRPL37 GFM2 CCDC125 SRGAP2C EPB41L4A SORL1 HGSNAT AHCYL1 SNTB2 PCF11 CGNL1 SAP25 TPCN2 LMNTD2 NUCB1 PLEKHM3 ARHGEF18 JCAD
Column: CAS-115-2947-s001.pdf-57-F2R

Genes (50): SNRNP27 IRGQ SIRT2 RIF1 SLC16A1 KIF2C DPPA2 PRRC1 TARDBP LPIN3 SOCS5 RAB14 PCBD2 ZBTB1 MARCHF7 DPF1 DEGS1 TUBB2A MZT2A TSPAN17 APAF1 PPP4R2 KCNAB3 COPS6 CDKL5 ARHGEF5 DTX4 LAT2 COG3 ZNF799 RAP1GDS1 SLC25A13 GOLGA6L9 PRNP GPSM2 RAPGEFL1 MYCBPAP PYCR2 MANEAL TTLL1 AP3B1 CDK2 STYX HCCS CCDC142 TMEM121 RNF166 SLC35F6 SNX8 LIN37
Column: CAS-115-2947-s001.pdf-58-VMP1

Genes (51): CES4A BRD8 SNRNP25 VCP SKP2 MTG2 CBR4 JAK2 TAX1BP1 CD109 RPAP1 C1orf122 TFPT ZNF275 CLTC ANKRD11 MOB3A OPHN1 MPP7 SPECC1L GFPT2 ANKRD2 PDAP1 ASF1B ANXA11 SCAF11 NUBP2 TMEM45A THUMPD1 TEDC2 CILP2 MAML1 RUSF1 NPC2 RDX DCUN1D5 KPNA5 CAPRIN1 ANKRD46 MCAM DGKA SPIRE2 ZNF547 SCN4A WIPF3 INTS14 NXPH2 C1QBP SMAD5 RNF6 HDAC9
Column: CAS-115-2947-s001.pdf-59-PTK2

Genes (49): PIGX HMGB3 FOXJ3 TONSL TMCO1 VARS2 CHD8 NBEA TMEM278 SIAH1 GJA1 LARP4B PTPA SCP2 LACTB LNX2 HHEX EPHX1 EFEMP1 LINGO2 CCNI PAN3 PLPP5 C5orf22 CDCA5 FOXP1 M6PR MED13L KITLG WASL DIDO1 KIF1B TPM2 HACE1 ZNF429 ELK3 PITX1 PCNA FAM117A HSDL2 ESF1 AGO2 RPL31 GNG7 PABPC1 RPS27 PHF6 NUDT11 LAPTM4A
Column: CAS-115-2947-s001.pdf-60-VEGFA

Genes (49): FANCI PLEKHA8 ZNF622 RHOBTB2 ADGRG1 MED15 RPS6KL1 C17orf75 TRMU PPP2R3A WDR47 ADRM1 HOOK3 SEPTIN10 THEM6 CEBPD ZFP1 PSTK PSMA3 TIMM50 HELB BRCA1 RPL12 EXOC1 CD2BP2 MSN RPUSD1 SRD5A3 SELENOO TRMT1L ZNF41 LRRC8D PFDN2 KCNH6 ROMO1 KANK4 AP1G1 CLTB HAUS8 ZSCAN29 GAPVD1 DBP JRK HACL2 GTF3C5 MPP2 USF2 SPHK1 ALKBH8
Column: CAS-115-2947-s001.pdf-61-ARAF

Genes (51): CD164 ZC3H4 UQCRC1 HADH AMT ERAP1 TTC38 MRPS17 CYB561A3 SLC33A2 CHRM4 FN3KRP PATJ MTDH MECOM CEP63 FARP2 PEX26 CROCC HERC2 STX7 BMP3 CEP128 PTRHD1 SLC6A6 TRIM24 ZNF850 ACOT7 TMTC2 HS6ST1 KCNH2 KIF5B GDF6 ZNF395 ATP13A3 SECISBP2 MYBBP1A INO80D SRRM1 PRKCA PRKDC ZNF784 ULK2 SKA1 SKA2 CLASP2 APRT ZNF365 ACCS GALK1 TDRD7
Column: CAS-115-2947-s001.pdf-62-PAX6

Genes (51): TXLNA SEPSECS GCSH ZNF670 GET4 USP3 C3orf18 DNPH1 PPP3R1 SLC2A11 MED19 PREX1 HSBP1L1 CAPN10 PPIH PALD1 PSEN2 NOL4 DLGAP5 TOX3 RBM10 HDIP1 TRAPPC2L BIVM TMEM14A RBP1 POFUT1 GPR156 BCAT2 TMEM177 MAPK9 NDUFS3 GTF3C4 TBCEL DDX49 KLHL12 SPAG4 TYSND1 DUSP4 SPOCD1 GPC4 RGS3 C1orf50 KIF14 DDTL BAZ1A TNFAIP8 EXTL1 MAN1B1 KIAA0319 MRPL17
Column: CAS-115-2947-s001.pdf-63-MOCS2

Genes (49): PSTPIP2 CPNE1 MCM9 ZNF114 CAAP1 CDK5R1 TFB2M HIP1R BLZF1 UBAC1 SYNPO NANS CABLES1 NEIL1 WFS1 RSPRY1 PTPDC1 LAMTOR2 ACTL8 PPM1N ZMIZ2 CTNNA2 NOL6 SLC25A42 QPCTL PUF60 CENPI ERLIN1 APPL2 ZSCAN32 CEP95 LLGL1 TCF19 THADA RAB11FIP2 MRPL12 DCTN4 NDUFB9 CNN2 CSNK1A1 MON2 CES2 STK36 WDR82 NLGN3 CEP170 B9D2 ZXDC OSMR
Column: CAS-115-2947-s001.pdf-64-ST7-AS1

Genes (45): RPS8 CIB2 UQCR11 SLC38A7 PSMD5 ENTREP2 EPOR ADCYAP1 CDC42SE1 FOXO4 MAP4K5 TBC1D23 REST NDUFS4 GTF2I ATXN7 MAPRE2 ACTA2 AFTPH RWDD2A DNAJC1 BCAR1 EXOSC1 ADNP COL27A1 STPG3 ANKMY2 POLR3E GOLGA8A UBL4A RNF217 IFT38 FBXL20 MAST1 ARTN MINDY3 SRRT PARM1 KATNAL2 CNPY3 MTSS2 AP2B1 SLC26A1 TRMT10C CMPK1
Column: CAS-115-2947-s001.pdf-65-OSBPL6

Genes (50): ABHD17B MYCBP2 AHR ABHD12 SMARCD2 C1orf52 ENO3 ACTN1 KCNJ12 DENND1B CELSR3 PEX1 MYO6 EXOG PRR19 TRPM5 CNTFR SYDE1 TLE2 ZSWIM8 DCAF11 IFT140 ALDH1L2 EMP2 GNE CAMK2D NDST2 NT5E RRAS2 RPIA CYP51A1 ZNF362 MAK CHEK1 RAB39B DOCK3 YWHAB HACD4 RCN3 ITPK1 ZNF254 DHX30 PTPRJ SETD5 TMEM147 FOXN2 SSH2 PACRG TUBB3 LMX1B
Column: CAS-115-2947-s001.pdf-66-ACER3

Genes (51): ZNF778 DOK5 ELOF1 EIF3C SNX9 ETV3 PSENEN AGL ZIK1 UNC79 SLC35A3 POLR2E H3-7 CNNM3 NDUFS7 RFC3 OXNAD1 ARC BRINP1 RAB3GAP2 TPGS1 TTC28 ALS2 TTC8 COBLL1 ZNF880 NCAPH GTF3A AHI1 ULBP3 ANKRD13B CEP72 STK40 XBP1 MANSC1 PERP NRBF2 ZNF678 JAG2 AVPR2 KEAP1 QRICH1 TM7SF2 EIF2B3 ELOVL6 MRM1 ABHD11 TLE5 PAK1 RNF123 ADAT1
Column: CAS-115-2947-s001.pdf-67-MFAP2

Genes (48): PTPN4 ZNF837 DGKZ HDAC8 RPL7 CD2AP PTAR1 EHMT1 UBE2A PDLIM7 IFIT5 HEXB NRBP1 ARL6 PNPLA8 ABCF3 PLCG2 IRS1 NR4A1 HIGD2A PGS1 OSGEPL1 THOC7 TBC1D5 CDC40 IPMK NXPH3 HSD17B12 ARID2 CGAS SIRT5 PLAU UBC MFN1 SART1 COL5A3 SLC35A1 CYB5B COX14 PFN2 SFN TEKT2 RPS7 TSC22D3 PUDP CC2D1A CRLF3 SOD1
Column: CAS-115-2947-s001.pdf-68-CERS1

Genes (47): NACC1 HOXC10 MCRIP1 EXOSC2 UAP1L1 CDKL1 TUBGCP2 CLK3 BLCAP PEDS1 YES1 CHRAC1 ATL3 NRIP1 GID4 WDR45B GMNN COP1 PDE8A AQP11 SLC31A1 SLC12A8 TOP2A FKBP9 SUV39H1 SMYD5 CT45A5 TLCD2 SNX22 MRPS31 SREK1 LIME1 KIAA1614 LRP10 SULF1 CFTR PLPP3 AK4 NID1 GNAI3 GAPDHS CINP MED7 KCTD9 SH3GL1 ETFB ZNF621
Column: CAS-115-2947-s001.pdf-69-BTN3A2

Genes (47): ZNF8 KRCC1 SLAIN1 ZNF792 ELL2 RORA RICTOR NT5M WAC CRBN GPR149 COPRS RIC3 BPTF PPARA ZNF830 MAP3K2 USP1 CACYBP OSBPL7 ZBTB34 NATD1 CIRSR SMAD4 RNASE4 ZNF891 TATDN1 IMPA2 ZNF497 EDNRA CHST7 MX2 STN1 TMEM74B RABGGTA ZNF335 PRPF19 ZNF574 ACVR1B CERS2 FMR1 ARIH2 IKZF5 TMEM169 FHOD3 JPT1 ZNF263
Column: CAS-115-2947-s001.pdf-70-HAND2

Genes (51): TXNRD2 PRRT4 ATF3 RHPN1 MAPK12 IFT43 POLR3K ASAH1 MDGA1 HMGN2 TM2D2 C20orf96 RELCH TMEM9 GID8 NLE1 MMUT FIRRM ANK2 AGPAT1 ALAS1 ACAT2 FUT1 DEPDC1 LRRC4B CNOT3 ICAM3 NT5DC1 CHCHD7 ANKMY1 ZNF641 PYGL WDR72 CYP4F11 TIAM2 PMFBP1 RBAK TMEM80 MTRF1 WNT9A TBCC CHCHD2 NEK1 TOP1MT COX10 SELENOH GAREM1 ADAMTS1 COL26A1 ACTR3 MYSM1
Column: CAS-115-2947-s001.pdf-71-CACNB4

Genes (45): WDR74 SLC2A8 ARMC8 RNF187 USP40 CNNM1 EDEM2 CRMP1 DZIP3 SH3BGRL3 SLC27A6 DDX21 MLLT1 ZNF773 ODC1 SH2D3A NSUN3 GPR137B VPS45 TMEM160 RPL26L1 CFAP20 CHMP4B PCLO DYRK1A CBLL1 AGTPBP1 HSPA8 ATG5 CCNDBP1 RCCD1 FRMD4A ZNF136 CACNA1I CORO2A PTPN14 SSC4D RAB3GAP1 RAB18 FLOT2 ALDH16A1 SNRPG CHUK GPATCH11 EPHA2
Column: CAS-115-2947-s001.pdf-72-FBXO36P1

Genes (48): SCYL1 PKM STT3A ZNF75A STAT3 ZNF398 WHAMM IGK SHOX2 USP18 GPATCH4 SF3B4 LDHAL6A HOXC13 UCK1 HAPSTR1 CFAP97 AIP FA2H NFE2L2 TLCD3B ADCY6 ZCCHC2 ZNF674 PPP2R2C ABHD14A CSRP2 TMEM214 ZIC1 LYRM7 NDUFB4 KCNMB3 HMGN1 LOXL2 IFT81 SOCS1 LCA5L C2orf69 HACD3 PCDH7 NMNAT2 ZDHHC6 PARVA CAPZA1 MOAP1 NCKAP5L LUZP1 ATCAY
Column: CAS-115-2947-s001.pdf-73-SPESP1

Genes (51): TIMP2 GOT1 TLCD3A NPHP4 PLD1 TBL2 TMEM97 HIRIP3 ESPN STX6 TRPV2 ORC1 ASF1A SLC35G2 CCDC157 CNEP1R1 KCNJ11 CBX7 SGK1 RMND1 IL20RB RBM12 TIMP3 P2RX5 HES6 MTMR3 LURAP1 GPR161 FAM149B1 ZNF564 PSMB4 RPS6KC1 PPP1R2 CDC37 EIF4EBP1 IQCB1 MRPS33 CAPN7 UBR2 H2AC8 PLCB3 RUMY1 FAM78A RNF8 LRRC59 ADD3 SRGAP2 ADAM19 TMEM9B ATP7B LMTK2
Column: CAS-115-2947-s001.pdf-74-EVC

Genes (48): HMG20A ZNF711 INIP DDX56 GPER1 FGFRL1 L3HYPDH ANKRD18B LRP5 ATP2C2 NUP107 REEP5 PRKAA2 FBXL18 NFYB TRIP12 DERL1 CDK20 SEPTIN7 HEG1 CDAN1 XPNPEP1 ZNF75D PEX2 E2F7 GNG13 LIAS PPM1D SRSF7 PAXIP1 SLC39A11 PTGFRN RSPH4A TENM3 PPARG PDP1 FCGBP ESRRA YDJC ABI2 KCNQ2 POU3F2 COXFA4 UCHL1 H2BC7 HIC1 RAB1A MROH1
Column: CAS-115-2947-s001.pdf-75-ZNF654

Genes (51): SMC4 EIF4E ARPP19 DUSP19 ZBTB24 USO1 ANKRD39 GEMIN7 VCPIP1 BCL6B PRDM15 PGLYRP1 CCKBR MYOF BRD10 DNM3 C18orf54 PUS7 HMGCR GTF2H5 ZNF580 SEMA7A PPP5C SLX9 DOK4 RPS19 PCDH17 PATL1 TRAM1 RTN4 SGO2 YY1 MSL3B USP45 UBE2Q1 NT5DC2 SMYD2 CAPZA2 MID1IP1 ADGRB1 ZNF581 APOOL HARS1 ZDHHC23 RALGDS MYLK4 METTL15 LIN7B ACTR1B SMIM12 CKAP4
Column: CAS-115-2947-s001.pdf-76-RSBN1L

Paper: PMC11462941 (part 1 of 4)
